Paper: PMC8193952
Gene lists read by software from the paper's tables and supplementary files (Rummagene). Names were converted to human gene symbols, whatever the organism studied; row order is not kept.

Column: fonc-11-635488.nxml--Main_Alterations
Caption: (85, 86). A summary of the main genetic alterations in melanoma is provided in **Table 1**  Summary of the main molecular alterations in cutaneous melanoma described in this reviewSOMATIC ACTIVATING MUTATIONSBRAFNRASRAC1KITTERTpromMAP2K1/MAP2K2GNAQ/11IDH1ERBB2/4KRASSF3B1SOMATIC LOSS-OF-FUNCTION MUTATIONSNF1PTENTP53RASA2GERMLINE LOSS-OF-FUNCTION MUTATIONSCDKN2ACDK4
Genes (13): BRAF, CDK4, CDKN2A, IDH1, KIT, KRAS, NF1, NRAS, PTEN, RAC1, RASA2, SF3B1, TP53
